Paper: PMC11921655
Source: Rummagene, which extracts columns of genes from supplementary tables. Genes are given as human symbols even where the study used another organism, and not in the table's order.

Column: 12959_2025_709_MOESM1_ESM.xlsx-MI_related_target-OMIM
Genes (189): HMGCR, MTHFR, ADRB2, NEXN, LMNA, PPP3R1, ANGPTL3, IL10, SLC8A1, EVC, ACVR1, CELA2A, ACTA1, PRKCE, CCDC93, PPP1R10, APOB, C4B, AARS2, CFHR3, ETFDH, ADIPOQ, ALB, CTLA4, CRP, CD14, LTA, HDAC3, SFRP2, MFN2, LIMS1, CLIC4, TNF, SLC6A6, FGF10, TLL1, ACTN2, CAMK2N1, MYL3, PLD1, SLC25A20, AGT, HAND1, PPA2, F13B, ID3, NKX2-5, HLA-G, KDR, PLXND1, GJA5, FN1, VCAM1, OR13G1, CEP19, TLR9, FOXP4, TLR2, CRIM1, IDUA, TNNT2, UGDH, NFKB1, TNFSF4, VEGFA, LRP8, ADH1B, KLF15, PROS1, ALMS1, CX3CR1, RYR2, CDC73, DES, CALM2, LEMD2, PITX2, XIRP1, TMEM43, DSP, ISL1, F13A1, SELP, SPP1, MTERF4, COL4A3, NOTCH2, F5, HSD17B7, ADAM17, PROC, GJA4, NEB, FSTL1, IRX4, KIF20A, DCAF17, ADAMTS19, PINK1, ANTXR1, PDPN, PCCB, FGB, PPARD, HSD11B1, FRZB, SMYD1, TNNI3K, GNAI2, SDHA, VPS54, APOA2, ITGA2, NPPA, CTNNB1, CPT2, MPZ, SCN5A, HIGD1A, UTS2, FHL2, PLA2G7, AGRN, CNBP, CAV3, F12, GSTA1, PPP2CA, SCG2, COL3A1, SF3B1, CYP27A1, CFHR1, KHK, NLRP3, MCM6, PIM1, PRDM16, STING1, FASTKD2, HOPX, MAPK14, TTN, HJV, CAMK2A, KCNJ3, HAND2, ECHDC2, THPO, WNT5A, S100A1, PCSK9, ID2, NAB1, FGA, GCLM, EPHB3, OBSCN, NNT, SORT1, PLEKHM2, GCLC, PPARG, SPRY1, IL6ST, PALLD, ZC3H12A, SERPINC1, CAMK2D, XDH, GHR, TTK, CFH, EDN1, TNNC1, VHL, GPX1, FNIP1, AGXT, HEG1, GBA1, TECRL, TXNIP, AGTR1, ZNF687, SGCD, MEF2C, ADH1C, CD96

Column: 12959_2025_709_MOESM1_ESM.xlsx-OroA_target-SwissTargetPrediction
Genes (15): ALOX15, PTGS2, PTPRS, ABCB1, KDM4E, FLT3, XDH, KIT, PIM1, NOS2, CDK1, ADORA1, ADORA2A, OPRD1, ALOX12

Column: 12959_2025_709_MOESM1_ESM.xlsx-OroA_target-SEA
Genes (54): CBR1, ALOX5, CYP1A1, SEA, PTPN9, SIGMAR1, NR4A2, CDK5, SLC16A3, NOX4, AKR1B1, MAOB, CA7, ABCB1, TTR, ABL1, COMT, AHR, DAPK1, CTSV, APP, DBH, NQO1, CYP1B1, XDH, CYP19A1, CDK5R1, PTPN22, MAOA, TNKS, TPMT, TNKS2, CELA1, ABCC1, ACHE, ODC1, CREB1, FLT3, GLO1, KDM4E, TERT, ST6GAL1, NLRP3, PTPN6, KDM4A, CDK6, AMY1C, ABCG2, NAE1, CA13, PGF, AR, CA4, ALOX12

Column: 12959_2025_709_MOESM1_ESM.xlsx-OroA_target-Super-Pred
Genes (81): CHRM1, PTPN11, C5AR1, GRK5, MDM4, CDK1, NQO2, RAB11B, KEAP1, RORB, METAP2, ALOX12, ELF4, MAPK8, PDGFRA, NPC1, PSMB1, NOX1, F13A1, GPR55, TDP1, NTRK3, DUSP3, GBA3, ITK, PDE11A, NR4A1, KAT6A, HDAC8, APEX1, SLC2A1, CSNK2B, GUSB, TOP2A, CLK4, PRCP, CDC25C, CYP3A4, HPGD, GLO1, CAMKK2, CHRM2, HIF1A, ERAP1, KCNA5, DRD1, GGPS1, AKR1C1, SERPINB2, CAPN1, MAOA, PLAT, DPP9, NFE2L2, GLRA1, TTR, CTSD, ADAM10, CHRM4, NFKB1, GABRB2, CHUK, CHKA, GPBAR1, PIN1, NR1I2, STAT1, FPR1, LGALS3, GLS, ANPEP, CACNA1B, MIF, IMPDH2, TRIM24, THRA, SLC6A5, CDK5, ZAP70, TFPI, CHRM5

Column: 12959_2025_709_MOESM1_ESM.xlsx-OroA_target-ETCM
Genes (52): JAK1, PIK3CG, NR1I2, ATP5F1B, GABRA5, UBA1, GABRA2, EIF3F, HCK, GABRG1, GABRA6, STK17B, MTTP, ESRRB, SHBG, CEBPB, PTK2B, GABRA4, ESRRA, NQO2, ATP5F1C, CYP1B1, TOP2A, NCOA1, HIBCH, GPER1, AKT1, AHR, UGT3A1, DNMT1, ACTB, GABRA3, DHFR2, RUVBL2, PIM1, NCOA2, CDK6, GABRG2, HSPA2, GABRA1, GABRG3, ESR2, CSNK2B, HSP90AA1, SF3B3, SOAT1, ATP5F1A, ESR1, COMT, CBR1, SOAT2, CSNK2A1

Column: 12959_2025_709_MOESM1_ESM.xlsx-Top_10_potential_target-top_10_target_genes
Genes (10): PLAT, ESR1, AKT1, TERT, STAT1, KIT, MAPK8, PIK3CG, PDGFRA, PTPN11

Column: 12959_2025_709_MOESM1_ESM.xlsx-Top_10_potential_target-top_10_target_proteins
Genes (6): PDGFRA, ESR1, MAPK8, TERT, STAT1, AKT1
